Gene lists read by software from the paper's tables and supplementary files (Rummagene). Names were converted to human gene symbols, whatever the organism studied; row order is not kept.

Genes (12): B3GAT1 CCR7 CD14 CD4 CD40LG CD8A IL2 IL4 KLRC2 NCAM1 PRF1 TNF
Column: jciinsight-9-180115-s227.pdf-8-Marker

Paper: PMC11457861
